Paper: PMC6232947
Gene lists read by software from the paper's tables and supplementary files (Rummagene). Names were converted to human gene symbols, whatever the organism studied; row order is not kept.

Column: fcvm-05-00161.nxml--Gene
Caption: genetic test interpretation is based mainly in the lack of biological or functional validation (5**4**)  Gene defects associated with the early repolarization syndrome (ERS)KCNJ8CACNA1CCACNB2bCACNA2D1ABCC9SCN5ASCN10A
Genes (6): SCN5A, ABCC9, KCNJ8, CACNA2D1, CACNA1C, SCN10A
